Paper: PMC6206098 (part 2 of 3)
Source: Rummagene, which extracts columns of genes from supplementary tables. Genes are given as human symbols even where the study used another organism, and not in the table's order.

Column: 41467_2018_6526_MOESM6_ESM.xlsx-si34a_Seed_1_5_down_padj_0_05-Unnamed_0
Caption: When transfecting the pre-miRs of miR-**3**  Supplementary Data 3
Genes (2307): ID3 ATP1B3 ABHD17C PNMA8A GNG10 EPHB2 ST7 TIPIN RGS17 GDAP1 CCNB1IP1 NDE1 SYNE3 ILDR2 LRRK2 CHD7 ERO1A BTG3 TFAP2A FRAT2 FSD1 RFWD3 BOP1 BAIAP2L2 DEPDC1B RPS6KL1 FJX1 MRPL35 NUP153 BATF3 SGTA C18orf54 PRG2 H4C4 KCNJ15 SLC1A4 CTPS1 H2BC17 EBP GNB4 CENPM HAUS8 GEN1 SAC3D1 LRRC8A CHSY3 LRRC1 FRMPD4 LDLRAD3 PIGW HYLS1 JADE1 TLCD3A HNRNPAB QSER1 PPARGC1B RNPS1 SACK1B NOL10 TYMS CDK2 XPO4 H3C11 PGF NHSL2 ANAPC1 H4C16 PIK3CB SMC1A TSPAN12 ZNF878 PLD6 POLR2A H4C11 TBX20 CNNM3 L2HGDH MRTO4 TLR5 CCDC18 C1QTNF2 PRC1 CIT ZNF852 SNX12 DGAT2 NOL6 MAP2K3 MAP2K1 ARHGDIA MTFP1 MBNL3 LCLAT1 CENPI SOAT1 MEX3B FAM76B NOP58 MPST XRCC6 PSIP1 SESTD1 SFXN2 P2RX5 CHEK1 CENPF RRM2 KMT5A FNTB SLC25A13 COMMD10 FKBP5 KCNJ8 NCR3LG1 CLN6 SLC35G2 TIMM10 PDE7B HNRNPUL1 NR1I2 TGFBRAP1 CCDC14 CHST10 KIF18B ZNF239 NETO1 CYP27B1 ID1 NAF1 TRIP13 ADAMTS3 FASTKD3 ARHGAP1 ACD RPA2 GINS4 CHPT1 SLC27A4 TTC19 FBXO46 SCML1 PDS5B RTN4 OTULIN BMP2 MASTL LYAR CD320 RELL1 FOXN3 ZYG11A RNASEH2A SIRT1 DPH1 FAM167A BCL9 PLBD1 CMKLR2 IFI44L CEP72 AREG B3GLCT EXOSC1 ALX1 ZNF496 UMPS TMEM108 PAK1 SNRPD1 RASEF PCNT ADK KNL1 PPAT ACAA2 PCNA STARD8 ADGRA3 SRC MAF1 C2orf69 OBI1 BAG1 THOC6 ADRB2 TOR3A SCUBE3 WRAP53 BMP6 PASK PDZD8 MRE11 TCP11 FANCI JMJD7 MAN2A2 PA2G4 NDST1 ASXL1 DCK H4C12 PET117 YJU2 CHRAC1 H2AC15 CPSF4 FANCA PDE3B KLF2 DSN1 HMGB2 LRRC20 CDON H4C3 TDP1 NRF1 AXL NFATC2 NIPAL1 SH2D2A ARPP19 ZWINT SDC3 THEM6 CHTF18 SAFB MIX23 IGFBP1 CYP51A1 SNRPF MSL2 ISM1 SENP1 MET ASRGL1 ITPRIP CDK4 UPF3B WDR36 FBL KCTD6 UHRF1 GPR3 FBXO17 FAR2 IPO5 TAF3 RBBP7 FCHO1 SLC4A7 ORC2 USP31 USP2 MTERF3 LMCD1 NSA2 PABIR2 SCD5 NUP214 CA3 PLAGL1 NLGN1 DDN TTL FOXF2 BRD3 H2AZ1 SPATA13 CHD1 ZBED3 SMAP1 TELO2 FRMD4B POP7 RUMY2 CDCA3 RRM1 TAF1D ZNF114 SLC25A40 TRIM55 MCCC2 POLA2 MFHAS1 KLHL21 PCGF6 SLAMF7 ZNF718 NHERF1 SP5 GPHRB DDX54 ELMOD1 VMA21 KLHL26 PLAUR SLC22A3 MECR SPC24 ARL4A DENND11 DNMT1 MED30 SCD HPRT1 ARHGAP20 GLRX5 NRIP3 TBC1D13 SEMA4D FZD3 PPTC7 TFRC CUL1 SV2A CERS5 HAUS1 NUSAP1 SERINC5 PDK1 CBX5 SPRYD4 ZNF513 PABPC4 KIAA1958 CMTM1 ZMYND11 KLHL13 SMPD1 MAST2 POLA1 PTGS2 IKZF4 ECT2 DEK MIS18BP1 GINS1 NECTIN1 DCTPP1 C1GALT1C1L LNX2 PLSCR1 TUBGCP4 ZNF724 ERMP1 SAP30 ISOC1 RBMX EMC9 PLEKHJ1 ZNF93 FZD5 RPS3 PALD1 CSTF1 SKA3 TADA1 DDX55 AKAP5 BAIAP2L1 PGAM5 NAA16 SLC8A1 EXOSC2 CKLF MED12L PARD6A UBP1 LRR1 CDC6 ELAVL1 MESD COL27A1 ADAT2 RRP9 RBM17 LEF1 USP3 CKAP5 ARG2 CNIH4 FHAD1 RFC4 CEP83 GRN ACOX2 KIAA0040 FAM13A ZNF726 SREBF2 USP39 H2BC9 NKX6-1 ANK1 TUFT1 SASS6 BCL11A PRR3 URB2 H2BC18 AMER1 UNG GPC6 RBL1 PLS1 SIM1 RLIG1 TENT4A USP1 MARCHF8 ZNF800 HIRIP3 SPIN4 ARL6IP6 DGAT1 MRPL15 CCDC169 NRG2 TEDC2 CYP26B1 FIRRM INSC ICAM2 HNRNPH3 FBXO34 ESPL1 DDX46 POU3F2 C5orf34 KNSTRN TMA16 MCUB MTMR6 LRRC8C HNF4G DTYMK FUS PCOLCE2 TUBD1 DUT PODXL ALG5 GOLIM4 TMEM123 C21orf58 NOC4L HDAC1 HSPA2 TBC1D31 PHIP TRIB3 TMEM268 RAD51C RNF8 ASPM ZDHHC13 CEBPG H1-3 AEBP2 RFC2 MMD NPM3 ROR1 SKP2 IFRD2 STEAP1 MARCHF3 WDR75 TK1 RASSF9 PEDS1 PRPF19 PELP1 NUP205 RAD21 BEX5 TPCN1 TACC3 TEX30 SEMA6D AMD1 LOXL3 ZIK1 TTI1 DSCC1 RADX FAF1 H1-0 MXD3 NETO2 MCM8 SLC9B2 ARHGEF39 DDX10 TRAIP ZNF22 MRPS12 EI24 H2BC11 FANCL SP6 KCTD3 HSP90AA1 FBXL14 FAXC PDSS1 QTRT2 POTEF KLHL18 SCRIB RTN4IP1 KCTD15 KIF11 ALKBH2 KLHL23 SZRD1 MELK OSBPL6 CCDC163 ITGB3BP H2BC21 PER2 ZNF519 RAD23A EIF2D PKN3 CPNE3 WNT10B H1-10 CMTM4 PRR9 ZDHHC16 LRCH2 GPD2 AUTS2 MECOM ARHGAP19 SYNGR2 ZDHHC6 DBF4 COL6A3 SLC25A5 LRRC37A ULBP3 UBE2C TRIM24 PRRC2A ETS1 TERT NCAPD3 FGF12 FEM1A SIGLEC15 FREM2 JRK KCNS3 PIP5K1A PRMT6 ATP6V1E2 FRMD3 UBALD2 UBE2T H2AC4 NUP155 PABPC4L PRPS2 AUNIP TFAM XPO6 MRPL3 LRRC40 BUB1 SRSF7 RAD21L1 HAUS4 MYLK2 DCAF15 RBM14 MRPS25 NRARP SLC6A15 RPP25 CCDC66 PTGR3 H3C7 RAD1 CLK1 ADTRP PRMT2IP GINM1 SMARCD1 LUM CCND1 MPP4 PPIH GLIS2 SYT9 CCDC88C NCOA7 SLC26A4 MAD2L2 CCN1 ATAD5 ITPRIPL1 NDUFAF6 FOXJ2 LGALSL SLC29A1 ADGRE5 RCC2 HMGN2 LMO2 GNA11 RAET1E PCDHB8 MIEF1 RBM38 COLGALT1 E2F8 WDHD1 MRPL4 NOL8 HSPA13 FANCE PPRC1 TMEM97 NELL2 SLC25A36 SMAD9 SCN3A RGS7 H1-5 MARCHF1 MTDH ZNF689 NAPRT PHB1 HIP1 UBE2N SLC35F2 HAUS5 PPP2R3B WBP11 RNF17 ADM5 LIG1 KRT80 NOP14 CRABP2 FUT1 SIAH2 CFL1 HNRNPD TEX15 PLA2G15 BRCA2 FOXD1 JADE2 POFUT1 ANKH MAGI3 WDR83OS SLC37A4 SCAP RAPGEF6 SFPQ PLCL2 NEO1 FGD1 GJB3 CEP76 MLH1 MIF4GD TIPE1 MMS19 NR2C2AP MYBL2 TSPAN19 SMCHD1 CCDC77 CHRNB1 IGFBP2 AFDN SLC25A19 CDC7 ARTN GNPDA1 TLE4 XBP1 CGAS PLCL1 POM121 HAUS3 ADAM22 TIMELESS SYDE2 HELLS SUCLG1 CARM1 LRRC8D PTPN3 DLX1 TSEN15 CABLES2 CDK6 ELK3 MAST4 SUZ12 MTHFD2 ANP32E HOXA7 H2AC8 EXO1 PTPRU SMOC1 DUS3L HIC1 ANKRD18A HS6ST3 FBRSL1 MEST FXN MSH2 TGIF2 HSPE1 ODC1 SFXN1 DNA2 NOX4 RASSF5 RUMY1 PSMC3IP TMEM18 LGR5 WASF2 GUSB UCHL5 C2CD5 STAC ST6GALNAC4 POLR1D ERG TSEN54 MSH5 NAT10 CCNE2 FOXN2 UBE2I BLM EIF3J EIF3B NAA15 SGO1 ATL2 SLC29A2 PLCZ1 MPV17L2 B3GALNT1 COQ10A GPR37 NPY1R CEP85 RANBP1 CLUH MKI67 SEMA3F GMPS POLE RPL39L BCL7B MDC1 PRRG4 PDGFD GALNT7 MBOAT1 RFC3 SYNPO GPR63 CELF1 MAK16 ST6GAL1 COA7 LAT2 SCARA3 TOE1 MCM7 PREB FOSL1 TCAF1 ANKRD36B MGME1 CASKIN2 LPGAT1 GAL ZNRF3 MPHOSPH6 NEIL3 TFAP4 PRIM1 CDCA8 ZMYND19 PROB1 UCP2 RCCD1 PLOD1 NSD2 GEMIN5 LRRC8B PITPNC1 TGS1 AFG3L2 H2BC15 TEDC1 TMPO NUDT8 RAE1 SLF1 NUP42 MCM4 IDH3A LPCAT1 GDPD2 MAPKBP1 H4C13 RSL1D1 STEAP3 POLR1F CSRP2 CBX6 ZNF704 POP1 BLMH PFAS RAD54L2 NUP107 GNB1L BPNT2 MYC PIK3AP1 NAE1 MRPL50 ISY1 STIL ARHGEF9 CERS6 DUSP7 CENPK KLHDC3 SNAPC1 TAF5 CCDC85C ABHD17B TRIM14 H4C8 HES2 MN1 TTLL4 WDR74 GLYATL1 TUBA1B ACSM3 ENOPH1 AGPAT5 ARMC1 GALM CNTNAP3B IQCJ ATAD2 ZC3H13 TBC1D25 H2AC6 ANP32B POM121C SACM1L ZC3H8 C1orf159 SETMAR GDPD5 NAA60 EZH2 SH3BGRL2 MYO7B COX20 ABLIM1 MTRR CHRM3 UBE2K CD226 DPF1 BCL11B SLC25A32 PPFIA2 GPR162 BACE2 LRTM3 ASNS GEMIN6 PCYOX1L GATA2 DYRK1B NDUFAF4 VRK2 ARL6IP1 AGMO RAD54B PIMREG SH3PXD2A KCTD12 TMEM45A DHFR TYRO3 CENPW MIPOL1 SETD1A EED HNRNPDL PXK POC5 PHACTR1 UBOX5 HGH1 SEMA6B HMMR SEPHS1 TXLNG EMP2 KDM4D TCEA3 ATG4C COPS3 BRCA1 LYSMD2 ORC6 CENPQ SRPRB CDC25A ZFPM2 ETV1 TNFRSF11A F8A1 SYNE2 ATXN7L2 NOLC1 TMSB10 TBC1D24 LMO4 CHCHD4 AARS2 BUD13 NELFB SRSF8 DPY19L2 SUN3 CNOT9 FADS2 ARFGEF3 DCLRE1B LIN9 PAK1IP1 NFIA HSD17B6 FBXO43 CCDC138 ARSB RAB21 RAB15 FBXO5 H2AC13 DLGAP5 PCLAF MARK1 MDFIC NAV1 NUP43 ALOXE3 SLC39A14 SLC9A2 ZNF789 SRSF2 ZNG1E SLC5A6 SPEN NACC1 HAS2 PRKAA2 HEATR1 CEP41 ZWILCH SLC16A1 FANCB CHEK2 ADAMTSL1 LY6E H2BC5 EXTL3 ZNF521 IGSF10 CHAF1A H3C3 TMX4 H2AC17 SLFN11 ELOVL5 BZW2 BIVM SLC43A3 RAVER2 PCDH18 IGFBP3 ERCC6L ITPK1 NEDD1 TSPAN15 LIN54 SLC19A2 TAF1A PGAP4 HFM1 HSPA14 LEAP2 HS6ST2 CENPC PDCD2L LAMP3 PTPRZ1 SPAG5 FAM241A AADAT TMEM243 MCMBP DRP2 LETMD1 ARHGEF26 LRRC58 TCERG1 THAP12 NUP85 KIF20A FASN FAM110B ANKRD36C TRABD2A SMC2 PARN ACVRL1 TMUB1 TIPE3 TRA2B PBK ZSCAN12 SH3GL1 THOC3 ZGRF1 JADE3 HNRNPA2B1 RUMY4 PRRX1 SNIP1 ZNF695 TSR2 ZNF814 VCL GATAD2B FIGNL1 FAM216A ATP1B1 PGP KLHL2 KIFC1 PAGR1 UBR7 CRTC3 POGLUT2 OTULINL GRIP1 PUM3 ARHGAP11A FAM24B NUDT19 ARAP2 SALL1 PFKFB3 CAMK2N1 NXT1 STRIP2 GNB3 PPM1L STRBP PGBD1 SF3A3 HNRNPA1 UBE2D4 MMACHC TMX2 AFAP1L2 PAICS CEP152 PNP AKAP12 HERC5 AK4 ZC3H15 GIT1 CTNNBIP1 LMNB1 OXSR1 CA13 GPSM2 H2BC14 DYRK4 TRIM28 ZNF358 FOXP1 DGKZ H2AC14 NAV2 GPHRA OIP5 ARHGAP31 CDC20 MCM2 TENT5B GAS2L3 RAD51AP1 DDB2 H2AC20 NCAPG SMIM10 PRIM2 PAK3 MGAT4A NT5DC3 VWDE CEP55 TBC1D5 INPP5F FYCO1 ABCF1 ARRB2 GOT2 NCBP2AS2 POFUT3 KDM1A SH3RF3 NHP2 FAM78B WDR4 PWP2 LBR SETD3 PUM2 NTSR1 PGBD2 CENPH CENPA RSAD1 PHF19 APLN POLR1G ZNF273 RBM23 PDCD4 NRGN HMGB3 AP4S1 RAD51D DAB2IP TTK SLAIN1 NOP56 ADGRL1 E2F5 CPAP KCNQ5 INAFM2 H2BC13 MZT1 SFMBT1 BRIX1 FDFT1 SCART1 ELOA ASPHD2 LOC389831 JPH1 MTBP NHS AP3M2 TWIST2 GDE1 YKT6 MAP3K3 PPA1 PDE4B RAP1GAP2 FRK EXOSC9 FABP5 SPTSSA TIMM13 CGN TSR1 BAZ1B SHISA8 ZNF142 PIP5K1B SHMT1 CTDSPL2 HNRNPA0 SDK1 VEPH1 ZW10 PRR11 H2AC7 IGSF3 NEK3 MYPN XPO5 EXO5 RIMS2 NRM NDRG1 RPS12 PLEKHA1 FOXM1 VPS4A NASP GABBR2 AMH PRELID2 SREK1IP1 TXNDC5 PARP2 ITGA6 EPOP SDAD1 API5 SDC1 ZNF367 HSH2D NPAT SUV39H2 GCFC2 NUP37 CEP128 NFYC CD68 GPR52 HEBP1 H4C2 E2F1 AKAP19 TMEM74 DDIAS MYEF2 XPO7 VSTM1 SLC35A4 MOB3B C9orf40 PHF5A SGO2 SERTAD4 TRMT61A IKZF5 HMGB1 SLC68A1 CDC42EP1 CYCS SRSF1 BARD1 ORC5 PLK1 SLC39A10 RFC5 RUNX3 FANCD2 REEP4 ALG10B DHX33 GATC ATP1A1 NADK ZDHHC12 SLC39A1 CHST14 BRIP1 REPIN1 H3C4 KIF18A PM20D2 H2AC21 CIZ1 LPAR3 CENPU PDK3 MLLT1 WDR62 CEP44 CTSC MMP16 PTDSS1 ARAF CAMKK1 NET1 ELL2 H3C8 TOP3A CHAF1B KIF22 LMNB2 EML5 APOBEC3B TOPBP1 DIAPH1 SLCO4A1 TRIM7 GTPBP3 ZNF282 RHOV TPD52 URB1 FGF1 SCN1B RHEBL1 COA1 PMF1 MFN2 HSD11B1 STK40 C3orf80 FLNC FURIN HAUS6 RTN4RL2 CNOT6L TM9SF3 PCLO ITGB1BP2 SKA1 RAMP1 PPP1R9A RNASEH1 H4C1 RCL1 CCSAP PINX1 KNTC1 HNRNPH1 RUMY3 C8orf88 TMC7 PROX1 AGPS TUB AHCTF1 SLC38A1 DOK3 UCK2 AFG2A DDX21 LIN7A HMGCS1 SRM GOLM1 MROH6 RECQL4 WRN PRSS36 CDKN3 WDR43 DONSON NAGPA MCM6 DIAPH3 NUDT15 RSRC1 CKAP2 VPS26B SOCS2 NEK2 ADGRB3 CASP2 TMEM163 MYBBP1A CORO7 MYH15 YWHAH RCC1 NPM1 POLR3K KIF2C ANP32A SACK1D BEND3 ENOSF1 DEPDC1 DKC1 BLID CKS2 KLHL31 KLHL25 CITED4 POLR1B NUDT21 PICK1 TMEM201 ZBTB44 INTS7 FHIP1A MTCL2 TICRR IQGAP3 BRMS1L NAA50 ZNF486 SALL2 SIX2 NSL1 KCNS1 HSPA4L H3C2 LONRF1 H2AX LSM2 ST6GALNAC3 DMC1 KAT6A MTFR2 ZNF850 HNRNPA1L2 MGLL AK2 TM4SF18 PARP1 QDPR CDKN2C SCNN1A AARD NLE1 MORC4 EXOSC5 NCAPH NUP50 SLC25A4 ADAMTSL3 PCIF1 SAE1 TROAP CEP295 CENPL SH3GL3 HOXD9 PHF6 SBDS CENPE CMSS1 HIRA PAK6 CAPN15 PEF1 SKI DDX20 CBX2 SPTBN2 SRRD KCNK2 TOP2B KCNK10 FKBP4 SPC25 LLPH SYTL1 TUBA1C ZNRF2 POLR2H LRRN4 IQCB1 CISD2 TOP2A ILF2 FHL2 PIGK METTL1 INTS9 MAPK1IP1L PIP4K2A BCHE GNL3 FAM111A BUB1B ERRFI1 GLUL ONECUT2 RP9 MCRIP1 VRK1 CCNJ UTP4 RAB3IL1 H2AC11 MIGA1 MRPL11 RAB38 MED22 SLC48A1 PLEKHA6 SHISA3 REPS2 CNTLN INCENP AURKB BCL2A1 LNP1 WDR3 PLEKHG3 NOP16 SDHAF3 KIF23 SGF29 PSRC1 LCORL XRN1 HCFC1 ZNF592 CDCA7 CARNMT1 PAQR4 XRCC3 SUPT16H RBBP4 TFCP2L1 ENDOD1 E2F2 C1QTNF6 MYLIP TIMM21 ARHGAP32 EEF1E1 PPARGC1A MTHFD1L PSMG2 YDJC SFR1 GEMIN4 ARMC6 HTRA1 TONSL CSPG4 MTA2 DHODH C4orf46 MTCP1 NCAPH2 SYT1 ADAM15 EFNB1 EEF2KMT UNC5B FNIP2 ABCE1 CGB8 SRRM1 SSX2IP SLC8B1 ATRIP C14orf132 HJURP JPT1 FUT8 FICD ANKRD36 MDN1 PGM2 SLC35E4 RNF103-CHMP3 CHAC2 SCML2 H1-1 DPYSL3 GPR87 PPM1G FAM171A1 NUF2 PRSS23 THRA NOD1 SPRY1 GGCT FANCG XRCC4 KIF14 GOLGA8A EPCAM WDR76 DNAJC19 CFAP54 LRIG3 PANK3 SORD PRSS3 CSNK2A2 NUP88 DOT1L STOX1 GSPT2 TAF4B PLXNA2 POLE2 EPHB4 SURF4 ACBD7 CYFIP2 AOX1 TSHZ1 SAPCD2 RMI1 MCIDAS NUDCD2 BLTP3A MTUS1 B3GALT5 ADCY3 FZD8 PLAU NEMP1 EVI2A STAMBPL1 ARV1 ARL14 PKMYT1 GLDC CYP2R1 ECSCR CDK17 STMN1 KCNK1 TEX10 NOB1 HOXD13 ZNF100 CCNA2 HSPD1 TTLL12 NPIPB3 RDH11 ICMT TTPA SOBP ST8SIA4 UBIAD1 RPP30 AURKA SPDL1 PPP3R1 TBC1D30 ABRACL NDC80 AP5B1 SCMH1 ABCB10 RPIA RAD51 TNFRSF11B AMIGO1 ANKRD50 APBB1 TNPO3 CTSV TCOF1 KHSRP TRIM59 LIG3 FEN1 H3C12 CKAP2L RFXAP SPINT2 VCAN SEMA4B H2AC12 HAUS7 PSMG1 HES5 ZRANB3 H2BC26 ASB13 KCNN3 GPR17 CYB5R2 SLC27A6 CACNB4 AP1M1 CALML4 ZDHHC18 PIGC PTPN18 RANGRF CHST4 RARG DARS2 KIF24 EOMES PROSER1 DDX39A RNFT2 NRROS SLX4IP SACK1A EPHB1 DDX41 CCDC86 UTP15 RABGGTB HSPA1A PDE5A SMC4 NAPEPLD DKK1 BEST3 ING3 ENPP1 GTSE1 REXO1 CEP68 FGFRL1 E2F4 RPF2 MCM5 PTBP2 INKA2 IVNS1ABP PPP1R13L RRP1 STOM DCLRE1A PLVAP PAWR VAV3 RTL8B NANP GGH LSM5 PAK4 PRMT3 TAF15 CDC45 NEURL1B SLC37A3 FGFR1 CD40 NAGS SLC36A4 KCNJ11 INTS15 PKIA CPSF6 LPCAT3 POU2F3 PLSCR2 H3C10 MRPL1 PLXNA4 ECE2 RANGAP1 ESM1 RTL8C AP3M1 PDE4D KPNB1 CIP2A FERMT1 EPHX4 GPHN ABCB7 NARS2 TLCD4 EME1 CDK14 CHN1 MICALL1 MBD3 E2F3 ADISSP POLR1H GALNT16 SVIP PRTG HTR7 CCNA1 FLVCR1 EEPD1 HAPLN1 KBTBD11 KLF4 RANBP3 RBM8A PAXBP1 B4GALT3 SINHCAF DBNDD2 ATL1 CCNB2 RNF138 FAM131A CDH5 FANCM PALM2AKAP2 TMEM158 IL15RA PLCXD2 C15orf61 MPP7 FAM111B PRKCQ SCARB1 CCNF NUCLEOLIN FAM162A MKX IGFBP4 RGS2 SLC19A1 FAM81A SMTN DBF4B GPM6A NOS3 TESC USP37 SNRNP40 ANAPC15 AKAP1 HNRNPR HASPIN NDC1 RIF1 LSM8 ELK1 NUP93 LAS1L PLAAT3 ASF1B SRPX IRX3 PSAT1 MAD2L1 AQR TMEM71 CNTRL NCAPG2 MYO19 TAF5L TCF20 COL17A1 GSPT1 POLE3 FAM169A ALDH1B1 TPX2 CDC42EP4 ZFAND4 PDXP MISO1 MYB FAM135A TMEM184B SHANK2 PHF10 MIS18A NOTCH1 WDR5 CTDSPL CMTM7 RASL11A USP7 MOCS1 PAXIP1 PPP1CC GET3 SEH1L RHNO1 CTDSP1 CYRIB SMC6 PTPRD RAD54L IMMT NPR2 EIF1AX MTMR12 MAZ OTOGL CHERP HCFC1R1 H4C5 MCM3 EXOSC8 TMEM204 POC1A CENPO LRCH1 ERI1 PPP1R13B ZNF530 BIRC5 HILPDA SPNS2 HES7 CXCR4 CEP78 ZBTB14 IPO11 SHISAL2B FAM204A NT5C3A KCTD9 R3HDM1 RTTN MRPS30 SIRPA FOXD2 PHKA1 ESCO2 NSMCE4A NCAPD2 TPD52L1 AMIGO3 IFNLR1 SNX30 TCF3 TMEM38B HMGN5 P3H3 RPS6KA4 PTPN22 IL6R GPD1L GABRQ XYLB GMNN AJAP1 ANKRD18B IMPDH1 PHGDH C3orf70 PDGFRL HOXD4 CACYBP ZNF256 DOCK8 MAP7 RNF38 PAPOLA KHK MAPKAPK3 DNAJC1 ZBTB2 ME3 NXPH4 CAV1 RBBP8 PIK3CG NUP58 ISL1 AIRIM TLE3 PRPF4 ANKRD13B GART TMEM33 UGT8 RNF26 GKAP1 PLK4 CDT1 NSUN6 PLAGL2 SENP2 CA2 ATG4D POLD1 NALCN PNPO RNF44 TRIM26 EIF4EBP1 GTF3C6 DNM1L H2AC25 RFC1 PLA2G4A PUS7 BRI3BP NUP35 HROB NUP62CL CTTNBP2 FANCC PAX9 DDX11 IGHMBP2 AMOTL1 EIF3H CCNB1 RRP1B POC1B PTH1R OXCT1 TSPYL5 KLHL8 ADNP2 ANKRD1 EXOSC10 MAP1S SLC46A3 TFDP1 PTTG1 GUCY1B1 AKNA XRCC2 EXOC6 ADORA2B PRKAR2B MACO1 ADD2 H1-2 SF3A2 PDRG1 JAG1 RTKN2 HSD17B2 TAPT1 PRPS1 FMR1 PPP6C BCL2 TUBB SIMC1 ARSJ LY6K AMOTL2 PRR22 ARPIN HSPA1B PHF14 SLC25A10 TUBGCP3 KCNQ3 RPS6KA5 H2AZ2 H3C13 ZSCAN16 SCLT1 WEE1 MCM10 NUP210 ERLIN1 POLQ PLEK2 PHETA2 GJC1 SNX5 MARS2 GPRIN1 MND1 PLPBP NHERF2 CDC25B MYO5B POLD3 SFN RGS4 CASZ1 LSM11 MTR COQ8A HHEX RIOK1 RTL8A VKORC1L1 ZNF639 TMEM43 RALYL BCL2L11 EEF2K EFHD2 ASPNAT TIMM9 DBR1 DESI2 YY1 SYNCRIP CDKL1 MALL SRPK1 MAGT1 HACE1 ANK3 GSC PLCH1 PLCE1 TOMM34 TJP2 STEEP1 BORA COPS7B UQCC6 GSTCD DHX37 DEPDC4 ERAL1 TPRKB RNASEH2B EFR3B NUP62 SNRNP48 TNC MYH10 FLOT1 TTC21B APH1A ARL5A GPR4 SSRP1 SYT7 NR6A1 TMED8 SUV39H1 ACTL6A SAAL1 CDC20B USP13 CENPN CSE1L CDCA5 CCDC59 SLFN13 DSP POU2F1 MACROH2A2 TPR IMMP1L GINS2 CKS1B B3GNT3 RAPGEF5 GGACT DNM3 CCND3 C11orf68 RNF122 HNRNPA3 CDC23 CCNH SNCAIP PXYLP1 MMS22L H2BC3 TRIM6 POFUT4 RMI2 DENND4B CDCA2 HMGN4 APPL1 B3GALNT2 RNF180 FAM20B HDHD5 KIF20B SP4 NIPAL4 NFIL3 BCL2L12 WT1 CLSPN CCDC198 FRG1 CDC25C ELOVL6 IMP4 SMCO4 POGK MTARC1 TPI1 G2E3 MRPL39 KIF4A ZNF85 MMGT1 NR4A1 DTL RACGAP1 HPSE TMEM200B MIER2 ADRA1B GALNT14 RPAP1 NMU RAD18 SMPD4 MEX3C ZNF551 ELOVL2 STX11 DNAJC9 TES ZNF365 GRK6 CCDC50 POLR1E HNMT BRD7 SYT11 UQCRFS1 CCDC150 MTARC2 PARPBP CAMK4 CHML STAT5B ANLN IPO9 STK39 SMAGP KIF15 CERS2 NR4A2 MPP2 UBE2S PKP2 HCAR1 FDXACB1 H2AC16 SCAF4 EXOG DCAF16 PPP2R3A SLC6A17 ATG9A H3C1 HPGD TUBGCP5 NUP54 GNPNAT1 TOMM40 CHRNA5 CEP70 MRPS2 LIAS ATP6V0A2 H2BC12 TMEM109 SRP72 MIOS ARHGAP11B PTMS GADL1 LGI2 KATNB1 AKAP7 FH STK26 CDK1 ZBTB10 TMCC3 ALG10 MLLT3 SHCBP1 LMAN2L TMEM92 H1-4 GINS3 SMC3 CCNJL ATF1 F11R CENPP HACD2 CHMP4C UBXN2B MTHFD1 COQ2 CCDC15 NDOR1 IRAK1 APEX2 SLC25A33 RAB31 USP28 POU6F1 PIF1 TMX1 RTF1 CDH4 WASF1 TRPC3 PLCXD1 MAP3K4 MDFI C6orf141 ZNF714 TRAP1 ZBTB24 SGPP1

Column: 41467_2018_6526_MOESM8_ESM.xlsx-SGs_nonSGs_2x_down_in_the_three-Unnamed_0
Caption: cell cycle regulation, and mitosis, typical for 6mer seed toxicity-induced cell death (Supplementary Data **5**)  Supplementary Data 5
Genes (139): BIRC5 MID1IP1 PPP1R35 PLK4 GAS2L3 NUF2 KNL1 KIF18A CEP57 PCDH18 AURKB SCML2 UBE2S POLR1H KIF23 GEMIN2 TIMELESS BUB1B LIN9 MCM7 GATA2 RFC4 RACGAP1 ECT2 NSMCE4A IRAK1BP1 SNRPD1 CCNA2 NAE1 MIOS CENPE SKA1 TTK HAUS8 CENPC NCAPG KIF15 KIF11 STIL BCL11A NCAPD2 MCM2 RAD21 CENPA BRCA2 TUBE1 HMGCS1 AURKA DCPS NCAPH CDK1 AFG2A HAUS4 HMBS EXOSC8 PRC1 SKA3 HJURP SPC24 KPNA2 NAF1 SNAPC1 SPAG5 H2AX FBXO5 FDPS FANCI HSD17B11 KNTC1 RUMY4 HROB KIF20A LSM11 CDC45 BORA FASN TUBD1 RBMX CKAP5 HMGCR CIP2A GINS1 H2BC21 NR2C2AP RPA3 PRIM1 SUV39H1 H2AC13 H2BC18 BUD13 MDC1 SPC25 CHEK2 MCM5 INCENP NRF1 CDC20 MVK SCML1 MCM3 MCL1 MYB CENPW TEDC1 LIG3 TRIP13 CEP55 NARS2 SCD CSE1L LRR1 HAUS1 RAB38 SMC3 NDC80 CEBPA TLE3 MED30 TICRR ATL2 BCL2 ACTL6A SHMT2 WEE1 SSRP1 USP28 MCM6 COQ3 TPX2 SMC4 TOP2A TACC3 DEPDC1 HMGB1 PLK1 RCC1 SLC7A11 DSCC1 MIS18BP1

Column: 41467_2018_6526_MOESM8_ESM.xlsx-SGs_nonSGs_2x_down_in_the_three-Unnamed_6
Caption: cell cycle regulation, and mitosis, typical for 6mer seed toxicity-induced cell death (Supplementary Data **5**)  Supplementary Data 5
Genes (308): RBPJ CENPW STK33 FBXO5 AURKA SMC2 MMS19 ATF7IP NRF1 KIF11 MTHFD1L CACNA2D3 ARL2 RNASEH2B GAB2 FANCI RACGAP1 B9D1 PPP1R35 MCM7 IPO11 RANBP1 TUBGCP2 GINS3 CTNNBL1 RRM2 DEPDC1 GFI1 CCBE1 RBMX RFC4 LMO2 TRMT2B RRM1 XRCC5 PDSS2 CCDC150 PRC1 TTC27 CCNY NUP155 POLE2 TBCE FANCC DDX10 CIP2A COQ5 MCM3 NSMCE4A GINS1 PRIM1 NUDT21 WDR62 FARS2 PDS5A DHX15 RTEL1 HAUS4 CACYBP TRAIP LARS2 CHAF1A SKA3 SPAG5 BRCA2 CEP55 FANCM BRCA1 CEP57 DNMT1 PKMYT1 FDPS SMARCC1 NUP54 ORC1 MED27 CSE1L CEP192 GULP1 LSM11 ACSL3 SSRP1 CENPE DHFR SPC25 RFC3 RPTOR CENPI NSMCE2 COQ2 CDK17 NCAPH WEE1 SSR3 NAA15 POLD3 FOXRED1 NUP107 PAICS MTREX CDC45 MRPL23 LAS1L MIPEP PLK4 TICRR KIF20A DYNAP HAUS8 TACC3 ANAPC11 TPX2 TLR2 MCL1 BORA EPB41 RNGTT SUV39H1 NUDC SRBD1 NARS2 ZMYND8 C2CD5 TUBA1B RAD54B H2BC21 ACTL6A RFWD3 MCM6 SMC4 SAE1 SPIDR HAUS1 CHEK2 EPG5 AFG2A NBAS HMGCS1 GINS2 HMGB1 CCNA2 RBBP8 MNAT1 ORC6 MYBL2 KIF18A RFC5 EXOSC9 USP28 CLPB GCSH CDC20 PFDN2 SHMT2 NDC80 HMBS NUF2 NUDCD3 MCM5 CLEC2D KPNA2 MASTL MCM2 RUMY4 SMC3 CDC6 ATAD5 SNRPA MCMBP MYB MCM4 EZH2 POLE ITPK1 LIG3 CKAP5 RNASEH2A ANKRD28 POLA1 ANKDD1A SKA1 KIF15 MIS18BP1 FH FOSL1 LCORL WDHD1 TBCD SPC24 CENPC MDC1 INCENP LRR1 PFAS NSMCE1 HROB H2BC18 MMS22L DCPS SMC1A MBNL1 TEDC1 NCAPD2 SLC20A1 EXOSC8 RAD21 HNRNPC MVD RFC2 H2AC13 CAPZB TIMELESS NSL1 TIAM1 MID1IP1 H2AX TYRO3 PLK1 FEN1 RPA3 SNRPF DSCC1 BCL2 POLD2 MRPS27 MVK HFE CCDC15 CHEK1 MED30 RAD51B WDR70 AGAP1 RCC1 POT1 ENO1 UBE2S TRAPPC9 HJURP RFC1 BUD13 CENPA FANCA MTHFD1 POU2F1 STN1 DUT PPA2 XRCC6 WDR18 TUBB TOP2A STIL SNRPD1 RTTN DTL DTYMK CHAF1B ESPL1 KHDRBS1 PHB2 TRIP13 EXOC4 TANGO6 HMGCR CDK1 CDT1 GNB1L TNPO3 SNAPC1 NCAPG TEDC2 HK2 GAS2L3 SERGEF NUP85 NUP93 BUB1B DDX39A SRSF7 RAD51 EEFSEC BIRC5 SDK1 ATP11C ALG14 NDUFAF3 PMF1 ECT2 AKT3 TTK SCD CLSPN UTP20 ZWINT PRORP AURKB CYB5R2 CYB5B DPH6 KIF23 LIN9 KNTC1 KNL1 CENPM NUP88 POLA2 GMPS

Column: 41467_2018_6526_MOESM8_ESM.xlsx-SGs_nonSGs_2x_down_in_the_three-Unnamed_12
Caption: cell cycle regulation, and mitosis, typical for 6mer seed toxicity-induced cell death (Supplementary Data **5**)  Supplementary Data 5
Genes (181): RFK ORC2 UQCRFS1 RFC4 CCNA2 BCL11A GCSH H2BC18 SHMT2 HMGCS1 HAUS8 MED30 NSMCE4A NCAPH CCDC150 HMGCR CSE1L SNRPF MIOS POLE2 RBMX CENPA FANCI CENPC PRC1 ORC1 PDCD7 LSM2 DPH6 WDHD1 HROB SKA3 H2AX MRPL3 RAB38 BUB1B MYB UBE2S KIF23 RCC1 RAD21 NCAPD2 GEMIN2 BIRC5 RFC3 EXOSC2 TUBE1 BORA HJURP ACTL6A CCDC59 AURKA FBXO5 POLA1 SSRP1 KNL1 FEN1 SNRPD1 ATL2 COQ3 VPS25 TEDC2 MCMBP LIN9 EXOSC9 NOP16 FASN AATF LRR1 SPC24 WEE1 MCM2 NAE1 PLK4 ARL2 DUT TRIP13 RACGAP1 SMC4 USP28 CEP55 SRSF7 HAUS4 MCM5 ECT2 GINS1 H2BC21 HSD17B11 NUP88 TTK SUV39H1 RANBP1 HAUS1 FH CACYBP PCDH18 KNTC1 BRCA2 CDK1 NUCLEOLIN HMGB1 BRIX1 DTL DKC1 GAS2L3 POLR1H MRPL39 MIS18BP1 KIF11 CENPE INCENP COX17 SS18L2 KIF15 MCM3 PFDN2 NRF1 AURKB BUD13 NUP155 LIG3 RFC5 NARS2 TLE3 CHAF1B SCD FDPS CIP2A RAD54B PRIM1 CENPW MCM6 AIRIM GEMIN5 CDC45 SNRPE CKAP5 SKA1 NUP54 H2AC13 AFG2A CDK17 DEPDC1 DSCC1 CDC20 SCML1 TEDC1 EXOSC8 PPP1R35 HSPE1 SMC3 HSPD1 RPA3 NR2C2AP LSM11 ZWINT KIF20A MRPS26 KIF18A NUF2 RTTN CHEK1 NDC80 MRPS2 SMC2 MCM4 SPAG5 MASTL BCL2 RAD51B CEP57 RUMY4 TADA1 TACC3 MCM7 NCAPG TPX2 PLK1 DCPS GINS2 TOP2A

Column: 41467_2018_6526_MOESM9_ESM.xlsx-938_expression_matched_SGs_csv-Survival_genes
Caption: with an average expression across all RNA-seq datasets above 1000 RPMs (see Supplementary Data **6**)  Supplementary Data 6
Genes (935): NUS1 NMD3 ACIN1 YARS2 PSMD3 CCT3 RPL10A PSMD11 SEC16A INTS3 DNM2 SART1 CCT4 THOC1 DDX20 EXOSC3 DDX52 POLR1B RBM39 NIP7 NOP56 COX6B1 PAF1 TRPM7 PAXBP1 CLTC PGK1 CTPS1 CEP55 RPL23 DTYMK DYNC1H1 MASTL AK2 EEF1G COPS3 DDX6 SDHD RPL7L1 CEP192 ATP6V0B RAD17 MRPL4 INTS7 YY1 DARS2 AHCTF1 POLA2 INCENP SDHA USPL1 SUGT1 RUVBL2 NAA25 CDC45 RPS8 RBM25 VPS72 GNL3L GTF3A RPN1 FAU PSMC5 TMED2 TTI1 MED17 RPL12 RPL11 MCM6 MED22 MNAT1 ZC3H13 MRPL12 MDC1 GUK1 MPHOSPH10 UBA3 NOM1 DNAJA3 RPA1 UTP20 FARSB CTDSPL2 GAPDH UFD1 PTAR1 TFRC VPS25 OSBP CSNK1A1 NOL7 RPS9 SNRPA NDC80 MRPL3 SYMPK CHAF1B DCTN2 NCBP1 CLSPN RFC4 EIF2S1 RPL32 MCMBP LARS1 PPP2CA DCTN4 XPO5 SF3A1 SF3B3 UBA1 CFAP298 RRN3 ABT1 CDK9 BIRC5 RBBP5 SMG1 SDHB RPS3A NOL10 SOD2 SAE1 TACC3 VCP ORC6 RRM2 BPTF RPL18A SEH1L RPS25 GGPS1 TIMELESS FNBP4 SPOUT1 DNM1L ZNHIT6 ALDOA METTL3 PCBP2 EFTUD2 GTF2F2 PPP2R2A TEX10 SUDS3 PSMD14 TKT INTS13 UBA52 RRP9 RRP1 EIF3J CCDC47 NUP214 MCM5 ERAL1 PGM3 KPNB1 GTF3C4 SMU1 RUVBL1 RPL38 SF1 YKT6 SMC3 RFT1 CDIPT MDN1 EIF2B1 ELP5 RTF2 FUBP1 BORA CDC20 CDC5L CDC23 SNRNP48 RBM17 MCM2 TRIR USP5 POLE GINS2 AQR POLA1 NSMCE4A NHP2 RPTOR GBF1 PPRC1 NUDT21 NCBP2 CCT8 WARS1 PRMT5 SAMM50 KANSL3 WDR43 RPP14 PDCL ATP6V1A SUZ12 MRPL52 NSA2 DNTTIP2 PPP1R15B PDS5A ELP1 UQCRC2 CYCS NUDC GINS1 KAT7 MRPL19 UROD TUBGCP6 CEP85 PSMB7 WDR70 SRRM2 AARS1 BYSL MRPL37 PSMB1 KANSL2 DHFR SNRPD3 ALYREF ELAC2 POLR3E RPS29 PWP1 SMG7 SNRPF NUP160 RNMT LIG1 RACGAP1 RPS19 UTP11 EXOSC9 MRPL35 INO80 RBM8A PSMD13 NCOA2 TBCD HMGCS1 COX11 ZFC3H1 ATP5PO HSD17B12 COG4 PRPF4 POLR2D ENO1 HSPA9 PSMA7 RPL37 RPL18 VPS13D SRRM1 SEC63 EIF6 SNRPD1 GSPT1 NOP16 ECT2 GEMIN4 AURKA GNL3 DNMT1 PRIM1 ATP6V1D METAP1 RPL34 DDX23 NOL11 CPSF6 ZZZ3 DONSON FARSA CDC123 POLR2F DGCR8 TUBG1 ARCN1 SMC6 SEC13 NBAS PSMD6 PCID2 SNRNP200 MRPS9 PCNA RIOK1 CDC16 CNOT1 PGAM1 YME1L1 POLR2B TOMM40 GOSR2 PSMB4 MRPS27 LRPPRC AMD1 RRP12 MED12 RPL9 NOP2 EIF2B3 RPL27A CSTF1 ATP5F1A SNAPC1 LETM1 NUP93 NPAT RFWD3 RHOA COPA NUP155 NSF RPL6 TRA2B RFC1 YARS1 PFAS GTF2H3 GRWD1 GRB2 SCAF11 RANGAP1 TXNL4A TRAPPC11 HSPA14 CHAF1A HJURP NAA10 ARPC4 RPS3 USP37 DDX47 RPS15A PRPF8 ATR OGDH SARNP SRSF7 CCT7 PRPF19 STIL PPP6C ATP6AP1 SSRP1 UBL5 UBE2S PRELID1 SLC25A3 SMARCE1 FBXO5 DHX15 DLST SMARCB1 CDC40 GADD45GIP1 TRAPPC4 RPL37A HNRNPU COG3 CIAO1 METTL16 ERH SRSF10 CCDC59 DAP3 RPL26 RPS2 DARS1 TCP1 PSMD2 PSMB2 COPS6 AFG2A NAPA SNF8 CAD POLR1F RPLP0 VPS51 MRPS15 RPLP1 RPS27A SRRT MTREX SON RCC1 NIPBL PHB1 EIF4A3 CEP57 RPS14 SRSF2 MRPS5 YLPM1 ANAPC5 FAM50A AP2S1 CARS1 MRPL38 PRPF6 BUB1B RPN2 NAA50 LSM3 SSU72 HSPA5 RNF168 ADSS2 RPS21 RBPJ RBBP6 RFC2 RBBP8 GTF2B SCO1 FEN1 PRPF31 UBTF NCAPH DDX49 LTV1 IMMT BECN1 AAMP EIF4G2 MRPS25 RAD1 BUD23 VPS29 SMG6 PRC1 MCM7 PPA1 EIF4G1 RMP64 DDX10 TIPRL PPA2 KARS1 DDOST POLR2E CCT6A RPP30 NPLOC4 PMPCA DDX27 SHMT2 TBCA PDCD11 TOP3A RNF4 EXOSC2 ATP2A2 DHX8 EIF3D MRPL39 U2AF2 SYF2 GFM1 ISCU NAT10 UPF2 MMS19 PSMD12 UBE4B KRR1 EIF3B BRIX1 ACTR3 RPSA SRSF3 CPSF2 EXOSC8 PPP1CB RARS2 MRPL20 SNRPD2 RRP7A USP39 CSTF3 MCM3 NOP9 WDR5 TRMT10C MRPL16 NSL1 COPB2 ATL2 ADSL RPL35 NAE1 GTF3C3 STRAP NCAPG PPP2R1A RPL24 SMC5 NARS1 SAP18 ETF1 TBCB TICRR DHX33 HNRNPK PSMA3 USP10 UTP15 NUCLEOLIN EXOSC10 ATAD5 TARS1 EZH2 DHX9 URB2 MRPL9 CREBBP AATF TUFM RPS18 BRD8 XRN2 DUT NUP107 DHX36 TFIP11 RBMX CCNH PRPF38A ACTR8 FLII MCL1 SHQ1 LUC7L3 RBM28 MRPS35 CCAR1 PDCD2 DDB1 SRPRB MAU2 HSPE1 EXOC4 PRPF39 CTCF CEBPZ EMC3 REV3L RPRD1B SUPT6H RPL14 TRRAP XRCC3 NEDD8 MCRS1 RPL4 MMS22L ECD DCTN1 PLK4 COPS4 KRI1 SRBD1 DDX24 DDX18 VEZT HNRNPC LIN54 RPL29 ISCA1 ERCC3 SPRTN POLD2 PMPCB TARS2 PPP4C SRF DKC1 CRNKL1 PSMB6 AFG3L2 UQCRFS1 SDAD1 TOP2A MAT2A POLR3A PSMD4 RAE1 UBR4 IARS1 NELFB RBM14 UTP25 GRPEL1 EBNA1BP2 RPS6 RPLP2 SMC4 KANSL1 UQCRC1 ORC3 DNAJC9 WDR12 POLR2C SRFBP1 VMP1 MBNL1 MED21 HEATR1 SMC2 PSMB5 SART3 DDX19A RRM1 PRMT1 XRCC6 DDX56 ATP1A1 RAD23B TRMT5 TSR1 RPL27 RSL24D1 SLC35B1 MRPL24 LSG1 RPUSD4 RFC5 PGD PNPT1 TMX2 HMGCR WDR46 AASDHPPT ATP5F1B ATIC SAP30BP WDR74 GPN1 COPG1 RPL15 ORC2 MRPS16 PREB SDE2 NOP58 TNPO3 WDR33 HSPD1 MFAP1 RPL13A NOP53 KIF11 PRELID3B CAB39 WDR75 EXOSC7 MTHFD1 PRORP TOP1 EIF3I PCF11 POLR1A RANBP3 GART TPT1 WDR36 MFN2 NUP133 EIF5A DDX46 MIS18BP1 RPL13 PAICS SAMD4B DDX21 DIMT1 UBE2L3 NOB1 CLPB CAPZB NSUN4 RRP15 GTF2H1 IMPDH2 PFDN2 CHTF8 NVL NCAPD2 PRPF3 EEF1A1 MATR3 SRSF1 TXN SOD1 XPO1 TTK RARS1 RPL7A COPE RPS4X ATP6V1G1 SMARCA5 EIF2B5 RPL19 PTPA RPL31 PPAT RNASEH2A TOMM70 CTNNBL1 SEC61A1 NUP43 MRPS18B UTP14A CDK1 WDR77 GTPBP4 POLR2A RACK1 PSMB3 MRPL17 TRUB2 EXOC1 RPL23A OGA FAF2 UBA2 FANCM TTC1 ELP2 MTG1 UBE2M TOMM20 POLR1C PHF5A PES1 KNL1 TIMM23 PSMA1 ZMYND8 NUP85 BTAF1 DLD FTSJ3 PSMA5 LAS1L DAD1 STRIP1 HSD17B10 IWS1 EIF1 EXOC2 BUB3 OPA1 RAN NAA30 SPAG5 RFC3 CCT2 RPS13 OGT POLR1E UBE2I RPS7 SF3B2 PPP1R2 RPS11 MTOR KIF18A PAFAH1B1 PLK1 BRCA2 MRPS12 CDC73 HARS1 DDX54 CSE1L CDC6 CKAP5 PAPOLG NARS2 RPS12 ORC1 KCMF1 PSMG1 EIF5B HTATSF1 IMP4 GNL2 ABCE1 AIFM1 VPS33A EEF2 ACTR2 CCNA2 RBM19 ILF2 VARS1 MTPAP WEE1 CCT5 NOP14 WDHD1 SNRPE CHEK1 SRCAP COPZ1 PSMC4 RIOK2 MED1 DTL FIP1L1 THAP12 RNF40 TTC27 NUP188 PNISR SMG5 EIF2S2 KPNA4 MYBBP1A ACO2 PSMC3 WDR18 UMPS PPP1R10 PNN NDUFAB1 MRPL51 PSMD1 WNK1 AHCY TIMM44 LIN9 PAK1IP1 TRAPPC8 BCS1L SUPT5H MED8 NUDCD3 NUP98 COX15 TPR CASC3 THOC5 NUP88 BANF1 TPI1 RPS16 DCP2 NAA15 MRPL11 GTF3C1 TPX2 SMC1A DIDO1 TUBA1B MRPL42 GMPS CDK12 RPL5 HAUS2 FDPS FH GON4L UPF1 CSNK2B SFPQ MRPS14 RABGGTB DHX38 NUF2 SACM1L PSMD7 ZBTB35 POLR2L RPS15 SUPV3L1 SCD RPL3 NUP54 GLE1 PSMA2 YTHDC1 THOC7 IPO9 MRPS7 COX7C EIF3A UTP6 TOMM22 NOL8 IPO11 PTCD3 DCTN5 PRPF38B DIS3 ZMAT2 HNRNPL BRCA1 RBM10 IPO7 WDR3 ACTL6A POLR3C MRPL44 COPB1 NOL9 CPSF3 BMS1 TUBB MYBL2 ZBTB11 LARS2 COX5B RBX1 POLD3 RNGTT NOL6 GEMIN5 CHORDC1 RPS23 CCDC86
